Paper: PMC8076685
Source: Rummagene, which extracts columns of genes from supplementary tables. Genes are given as human symbols even where the study used another organism, and not in the table's order.

Column: fbioe-09-665305.nxml--Gene
Caption: study were synthesized commercially (Shenggong). The corresponding genes and primer sequences were listed in **Table 2**  Primer pairs of HGFs in real-time PCR analysisVCLITGB1FAKFN1COL1A1GAPDH
Genes (6): COL1A1, FN1, GAPDH, ITGB1, PTK2, VCL
